Paper: PMC4766099
Source: Rummagene, which extracts columns of genes from supplementary tables. Genes are given as human symbols even where the study used another organism, and not in the table's order.

Column: v1.xml-Table_1-Kinase; v1.xml-Table_3-Uniprot
Genes (12): EGFR LCK IRAK4 CLK2 FGFR2 FGFR3 PAK1 FGFR1 IGF1R EPHA2 KIT CSF1R

Column: v1.xml-Table_2-Kinase
Genes (10): CLK2 FGFR3 FGFR2 IGF1R FGFR1 IRAK4 EPHA2 EGFR PAK1 CSF1R
